Paper: PMC7171497
Source: Rummagene, which extracts columns of genes from supplementary tables. Genes are given as human symbols even where the study used another organism, and not in the table's order.

Column: jcav11p3986.nxml--Unnamed_0
Caption: significance of age related genes in glioma patients in both TCGA and GSE43378 datasets. **2**  Univariate cox regression was used to reveal the prognostic significance of age related genes in glioma patientssymbolIGFBP2HOXA5SERPINA5RARRES2TIMP1PLA2G2ACYP11A1MEOX2HOXC9HOXC6CXCL14NR2E1LSP1SERPINA3NNMTLTFGPX8EMP3SERPINE1METTL7BCHI3L2CHI3L1TSTD1IGFBPL1MGAT4CMSTNSFRP2CLEC4FPRLHRIRX1KLRC3LUZP2
Genes (32): SERPINA3, HOXC9, LSP1, LTF, NNMT, TSTD1, CYP11A1, NR2E1, CXCL14, CLEC4F, PRLHR, KLRC3, TMT1B, LUZP2, SERPINA5, IGFBPL1, TIMP1, CHI3L2, SFRP2, GPX8, PLA2G2A, EMP3, MGAT4C, MEOX2, HOXC6, HOXA5, CHI3L1, MSTN, RARRES2, IRX1, SERPINE1, IGFBP2
